Paper: PMC12226479
Gene lists read by software from the paper's tables and supplementary files (Rummagene). Names were converted to human gene symbols, whatever the organism studied; row order is not kept.

Column: DataSheet1.xlsx-Table_S3-Table_S3_Macrophage-related_genes
Genes (1527): A2M ABCA1 ABCA10 ABCA2 ABCA3 ABCA5 ABCA6 ABCA7 ABCA9 ABCB1 ABCC1 ABCC11 ABCC8 ABCD1 ABCD4 ABCG1 ABCG2 ABL1 ABR ACACA ACADM ACADVL ACAT1 ACE ACIN1 ACKR3 ACO1 ACP1 ACSL1 ACTG1 ACTN1 ADA2 ADAM10 ADAM12 ADAM15 ADAM17 ADAM8 ADAM9 ADAMDEC1 ADAMTS2 ADAMTSL1 ADAR ADCY1 ADCY10 ADGRB1 ADGRD1 ADGRE1 ADGRE2 ADGRE3 ADGRE5 ADGRF5 ADGRV1 ADIPOQ ADIPOR2 ADM ADNP ADORA2A ADORA2B ADORA3 ADRB2 AEBP1 AGA AGFG1 AGL AGPS AGT AGTR1 AGXT AHI1 AHR AHSG AIM2 AIRE AK2 AKAP8 AKT2 AKT3 ALB ALDH1A2 ALG1 ALG6 ALK ALKBH5 ALMS1 ALOX15B ALOX5 AMH ANGPT1 ANGPTL4 ANK3 ANO10 ANO6 ANPEP ANXA2 ANXA4 ANXA6 AOAH AP3B1 AP3D1 APBA3 APC APCS APOA1 APOB APOBEC3G APOBR APOC1 APOC3 APOE APOH APP APPL1 AR ARAF ARCN1 ARG1 ARHGAP26 ARHGEF1 ARHGEF2 ARHGEF28 ARL13B ARRB1 ARX ASAH1 ASAH2 ASAP1 ASAP2 ASH1L ASL ASS1 ATF2 ATF3 ATF6 ATG16L1 ATM ATP11C ATP1A1 ATP7B ATP8B1 ATP9B AZU1 B2M B9D1 B9D2 BACH1 BAG6 BAX BBS12 BBS2 BBS4 BBS5 BBS7 BBS9 BCAR1 BCL2 BCL2L1 BCL3 BCL6 BCOR BCR BDNF BECN1 BHLHE40 BHLHE41 BIRC2 BLM BLOC1S6 BMP2 BMP4 BPI BRD4 BRIP1 BSG BTD C1QA C3 C3AR1 C5 CACNA1C CALCA CALCR CALR CAMK2G CAMP CAPG CAPN3 CARD16 CARMIL2 CASP3 CASP4 CASP6 CASP8 CBL CBLB CC2D2A CCDC88C CCL11 CCL13 CCL14 CCL16 CCL18 CCL25 CCL3 CCL8 CCN2 CCN4 CCND1 CCND2 CCNT1 CCR1 CCR2 CCR3 CCR4 CCR6 CCR7 CCR8 CCR9 CD163 CD163L1 CD19 CD1A CD1B CD1C CD1D CD1E CD200 CD200R1 CD207 CD209 CD244 CD247 CD248 CD276 CD300LF CD33 CD36 CD38 CD4 CD40 CD44 CD46 CD47 CD55 CD58 CD5L CD68 CD69 CD70 CD80 CD81 CD82 CD83 CD86 CD9 CD93 CDC42 CDH1 CDH23 CDH5 CDK12 CDK4 CDK9 CDKN1A CDKN1B CDKN2A CDKN3 CDYL CEACAM3 CEACAM5 CEACAM8 CEBPE CEL CEP104 CEP290 CERKL CES1 CFH CFLAR CFTR CGAS CHD4 CHGA CHI3L2 CHUK CIITA CIRBP CISH CITED2 CLCN1 CLCN7 CLEC10A CLEC12A CLEC12B CLEC4D CLEC6A CLEC7A CLN6 CLN8 CLRN1 CMKLR1 CNGA1 CNGB1 CNR1 CNR2 COL1A1 COL4A1 COL4A2 COL4A3 COL4A4 COL4A5 COL6A3 COL7A1 COL8A1 COLEC12 COPA COPS5 COX5A CP CPB2 CPEB4 CPOX CPQ CPT1A CPT2 CR1 CR2 CRAT CREBBP CRP CRTC3 CSF1 CSF2RB CSF3R CSK CSTB CTH CTLA4 CTNNB1 CTPS1 CTSB CTSC CTSE CTSF CTSG CTSH CTSK CTSS CUX1 CWC27 CX3CL1 CXCL1 CXCL12 CXCL13 CXCL14 CXCL5 CXCL6 CXCL9 CXCR2 CXCR3 CXCR4 CXCR6 CYBA CYBB CYBRD1 CYP11A1 CYP11B1 CYP17A1 CYP1A1 CYP1B1 CYP21A2 CYP27A1 CYSLTR1 CYSLTR2 DAB2 DAGLB DAXX DBT DCAF1 DCLRE1C DCN DCSTAMP DCT DDB1 DDB2 DDIT3 DDIT4L DDR1 DDR2 DDX20 DDX5 DGCR8 DGKG DHCR7 DHX30 DHX9 DLD DMBT1 DMD DNASE2 DNM3 DNMT1 DNMT3A DOCK2 DOCK8 DPEP1 DPP4 DPP8 DPP9 DPYD DRD2 DUSP1 DUSP14 DUSP4 DYNC2H1 DYRK1A DYSF EBAG9 EBF1 EDN1 EDN2 EDNRB EEA1 EEF1A1 EEF1D EGF EGFR EGR2 EIF2AK2 EIF2AK4 ELANE ELAVL1 ELF4 ELK4 ELMO1 ELN ELP1 EP300 EPAS1 EPHA2 EPHA3 EPHB2 EPHB3 EPOR EPSTI1 EPX ERBB2 ERBB4 ERCC2 ERCC3 ERCC4 ERN1 ERVW-1 ESR1 ETHE1 ETS1 ETS2 ETV6 ETV7 EVC2 EYS EZH2 F13A1 F2 FADD FAM161A FANCA FANCB FANCC FANCD2 FANCE FANCF FANCI FANCL FAP FAS FASLG FASN FAU FBXL4 FBXW7 FCAR FCER2 FCGR1A FCGR2A FCGR3B FCN1 FEM1A FES FGD2 FGF7 FGFR1 FGFR2 FGFR3 FGGY FGR FHL1 FKRP FLI1 FLNA FLNB FLT1 FLT3 FLT3LG FLT4 FMNL1 FMO3 FMR1 FN1 FOLR2 FOS FOSL2 FOXN1 FOXO1 FOXP1 FOXP3 FOXRED1 FPR1 FPR2 FRAS1 FRMD8 FSCN1 FURIN FYN FZD5 GAA GAB2 GAB3 GALC GALK1 GALT GATA3 GATM GBP2 GBP5 GC GCDH GCLM GDNF GFAP GFI1 GGT1 GJB2 GLA GLB1 GLDC GLS GLUL GNA13 GNAI1 GNAI2 GNAQ GNAS GNPAT GNPTAB GPBAR1 GPC3 GPIHBP1 GPR132 GPR35 GPR55 GPR65 GPS2 GPT GRAP2 GREM1 GRIP1 GRK2 GRK3 GRN GSDMD GSK3A GSK3B GSN GSR GUSB GZMB HABP2 HADHA HAS2 HCFC1 HDAC11 HDAC2 HDAC3 HDAC4 HDAC5 HDAC6 HDAC7 HDAC8 HDAC9 HDC HDLBP HES1 HEXA HEXB HGF HGSNAT HHLA2 HIF1A HJV HK1 HKDC1 HLA-A HLA-B HLA-DMA HLA-DMB HLA-DPB1 HLA-DQA1 HLA-DQB1 HLA-E HLA-G HLCS HMGB1 HMGCL HMGCR HMOX1 HNRNPA1 HNRNPA2B1 HNRNPD HNRNPL HNRNPM HP HPGD HPS3 HPS6 HPSE HRG HRH1 HRH4 HSD11B1 HSF1 HSP90AA1 HSP90AB1 HSP90B1 HSPA4 HSPA5 HSPA8 HSPD1 HSPG2 HYAL1 HYOU1 ICAM1 ICAM3 IDH1 IDO1 IDUA IER2 IFI16 IFI35 IFIT3 IFNA13 IFNA14 IFNA2 IFNA4 IFNA5 IFNA6 IFNA8 IFNAR1 IFNAR2 IFNB1 IFNG IFNGR1 IFNGR2 IFT140 IGF1R IGF2BP2 IGF2BP3 IGF2R IKBKB IKBKE IKZF1 IL10 IL10RA IL10RB IL11 IL12A IL12B IL12RB1 IL13RA1 IL16 IL17A IL18 IL18R1 IL18RAP IL1R1 IL1RAPL2 IL23A IL23R IL24 IL2RA IL2RB IL2RG IL31 IL31RA IL34 IL36B IL36G IL4 IL4I1 IL4R IL5 IL5RA IL6 IL6R IL6ST IL7 INAVA INHBA INPP5D INPP5E INPPL1 INS INSR IRAK1 IRAK3 IREB2 IRF1 IRF2 IRF3 IRF4 IRF5 IRF7 IRS2 ITGA4 ITGA6 ITGAD ITGAL ITGAM ITGAV ITGAX ITGB1 ITGB2 ITGB3 ITIH4 ITK ITLN1 ITPR2 IVD JAG1 JAK1 JAK2 JAK3 JARID2 JMJD1C JMJD6 JUN JUNB KAT5 KCNA3 KCNJ2 KCNMA1 KCNMB2 KCNN4 KDM1A KDM6B KDR KEAP1 KHSRP KIF14 KIR3DL1 KIT KITLG KL KLF4 KLF6 KLRK1 KMT2A KNG1 KPNA1 KPNA2 KPNA3 KPNA4 KPNB1 KRAS KRIT1 L1CAM LACC1 LAG3 LAMA3 LAMB2 LAMB3 LAMC2 LAMP1 LAMP2 LAMP3 LAPTM5 LBR LCAT LCK LCN2 LCP1 LDAH LDLR LEMD2 LEP LETMD1 LGALS3BP LGALS9 LGMN LIF LIG3 LIG4 LILRB1 LILRB2 LILRB4 LIPC LIPE LIPF LIPG LIPJ LITAF LMBRD1 LMLN LMNA LMNB1 LPAR1 LPIN1 LPIN2 LPL LPP LRBA LRP1 LRP2 LRP5 LRPPRC LRRK2 LSP1 LTBR LTF LY75 LY96 LYN LYST LYVE1 MAEA MAK MALT1 MANBA MANF MAP1LC3A MAP2K1 MAP2K2 MAP2K3 MAP2K4 MAP2K6 MAP2K7 MAP3K1 MAP3K11 MAP3K14 MAP3K3 MAP3K5 MAP3K7 MAP4K4 MAPK1 MAPK10 MAPK14 MAPK7 MAPK9 MAPKAP1 MAPKAPK2 MARCKSL1 MARCO MAST2 MBL2 MBP MCCC1 MCCC2 MCL1 MCM4 MCOLN2 MCPH1 MDM2 MECP2 MED1 MEF2A MEF2D MEFV MERTK MET MFGE8 MFHAS1 MFN2 MFSD6 MFSD8 MGAT5 MGLL MICA MID1 MITF MKI67 MKKS MLC1 MLPH MMACHC MMADHC MMD2 MME MMP1 MMP12 MMP13 MMP14 MMP19 MMP2 MMP27 MMP28 MMP3 MMP7 MMP8 MMP9 MMUT MORC2 MPEG1 MPI MPO MPP1 MRC1 MRC2 MSN MST1 MST1R MTHFD1 MTOR MTTP MUC5B MUSK MVK MVP MX1 MXD1 MYB MYC MYD88 MYH11 MYH9 MYO18A MYO5A NAGA NAGLU NAIP NBN NCAM1 NCEH1 NCF2 NCF4 NCOA2 NCOA3 NCOR1 NCOR2 NCR1 NDRG1 NDUFAF2 NDUFAF5 NDUFS6 NEB NEDD4L NEDD9 NEU1 NEU4 NFAT5 NFATC1 NFATC2 NFATC3 NFE2L2 NFIA NFKB1 NFKB2 NFKBIA NFKBIB NFKBIZ NINJ1 NIPBL NLRC4 NLRP1 NLRP12 NLRP3 NLRP7 NLRX1 NME1 NMI NOD1 NOD2 NOP2 NOP53 NOS1 NOS2 NOS3 NOTCH1 NOTCH2 NOTCH4 NOX4 NPC1 NPHP3 NPHS1 NPHS2 NPM1 NPR2 NPR3 NQO1 NR0B1 NR1H2 NR1H3 NR1H4 NR1I2 NR2C2 NR3C1 NR3C2 NR4A1 NR4A2 NR4A3 NR5A2 NRAS NRIP1 NRP1 NRP2 NRROS NTN1 NTRK1 NTRK2 NTRK3 NUCLEOLIN NUDC OAS1 OCA2 ODC1 ORM1 OSBPL8 OSBPL9 OTC OTOF P2RX7 P2RY1 PADI2 PADI4 PAFAH1B1 PAK1 PAK4 PANX1 PAPPA PARN PARP1 PARP14 PCCA PCNX3 PCSK5 PCSK9 PDCD1 PDCD1LG2 PDE1B PDGFA PDGFB PDGFC PDGFD PDGFRA PDHA1 PDHB PDHX PEBP1 PECAM1 PELI2 PEX1 PEX13 PEX14 PEX2 PEX6 PFKFB3 PGM3 PHACTR1 PHGDH PHLPP1 PIGR PIK3C2A PIK3C2B PIK3CA PIK3CB PIK3CD PIK3CG PIK3R1 PIK3R2 PIKFYVE PIM1 PIP5K1A PJA2 PKHD1 PKN2 PLA2G3 PLA2G4A PLA2G6 PLA2G7 PLA2R1 PLAT PLB1 PLCB1 PLCB2 PLCB3 PLCB4 PLCD1 PLCD4 PLCG1 PLCG2 PLEKHG5 PLEKHO2 PLG PLIN1 PLIN2 PLIN3 PLP1 PLSCR1 PLTP PLXNA3 PLXNC1 PML PNPLA2 POLG POLR2A POMT2 PON2 POR PPARA PPARD PPARG PPBP PPT1 PRDM1 PRDM2 PRDX1 PRF1 PRG2 PRKAA1 PRKACA PRKCA PRKCB PRKCE PRKCH PRKCQ PRKCZ PRKD1 PRKDC PRKN PRKX PRL PRLR PROM1 PRPF8 PRXL2A PSAP PSMC6 PSTPIP1 PTEN PTGDS PTGER2 PTGER4 PTGS1 PTGS2 PTK2 PTK2B PTN PTPN11 PTPN2 PTPN22 PTPN3 PTPN6 PTPRC PTPRE PTPRJ PTPRO PTX3 PXN PYCARD RAB14 RAB32 RAB39A RAB4A RAB7A RAB8A RAC2 RACK1 RAD51B RAF1 RAG1 RAG2 RANBP2 RAP1A RAPGEF3 RARA RASA1 RASGRP1 RB1 RBL1 RBL2 RBPJ RC3H1 REL RELA RET RFTN1 RFX5 RHOB RHOC RHOH RIPK1 RIPK2 RIPK3 RMC1 RNASE3 RNASEH2B RNASEH2C RNF213 RO60 ROCK1 ROCK2 ROR2 RORA RPGR RPGRIP1L RPL19 RPS6 RPS6KA1 RPS6KA5 RPS6KB1 RRBP1 RTEL1 RTN4 RUNX2 RUNX3 RXRA S100A4 SAA1 SACS SAMD9L SAMHD1 SARAF SART1 SBNO2 SCAP SCARA3 SCARB1 SCARB2 SCARF1 SCD SCN8A SCO2 SCYL1 SDC2 SDCCAG8 SELE SELL SELP SELPLG SEMA3A SEMA3B SEMA4D SEMA7A SERPINA1 SERPINB2 SERPINC1 SERPINE1 SETD2 SETDB1 SF1 SF3B2 SFPQ SFTPB SGCA SGCB SGCD SGK1 SGSH SH3BP2 SHC1 SIAH1 SIGLEC1 SIGLEC15 SIGLEC5 SIGLEC7 SIN3A SIN3B SIRT1 SIRT6 SKAP2 SLAMF1 SLAMF7 SLAMF8 SLC11A1 SLC12A6 SLC15A2 SLC16A1 SLC1A2 SLC1A3 SLC22A5 SLC23A2 SLC25A13 SLC26A2 SLC26A4 SLC29A3 SLC2A3 SLC2A6 SLC30A1 SLC37A4 SLC39A14 SLC39A8 SLC40A1 SLC44A1 SLC46A2 SLC4A7 SLC7A11 SLC7A2 SLC7A7 SLC8A1 SLC9A9 SLIT2 SLPI SMAD3 SMAD4 SMAD7 SMARCA4 SMG6 SMPD1 SMPDL3A SNCA SND1 SNX10 SOAT2 SOCS2 SOCS3 SORL1 SOS1 SP1 SP110 SP3 SPARC SPHK1 SPI1 SPIC SPN SPRY1 SPRY2 SPSB2 SPTBN1 SQSTM1 SRA1 SRC SREBF1 SREBF2 SRRM2 SRRT SRSF1 SRSF2 SRSF3 SRSF5 SSB ST14 ST6GAL1 STAB1 STAB2 STAP1 STAR STAT1 STAT3 STAT4 STAT5A STAT5B STAT6 STING1 STK4 STRIP1 STXBP2 STXBP3 SUCNR1 SUMF1 SUV39H1 SYK SYT7 SYVN1 TAB2 TACR1 TANK TAP1 TAPBP TAT TBK1 TBL1XR1 TCF12 TCF4 TCF7L2 TCTN1 TCTN2 TCTN3 TEK TERT TESC TET2 TF TFAP2A TFEB TFRC TG TGFA TGFB1 TGFB2 TGFB3 TGFBI TGFBR1 TGFBR2 THBD THBS1 THEMIS2 THOC5 THY1 TIAM1 TICAM1 TIMD4 TIMP1 TIMP3 TIRAP TKT TLE3 TLR10 TLR2 TLR3 TLR4 TLR5 TLR6 TLR7 TLR8 TLR9 TMEM106A TMEM138 TMEM203 TMEM237 TMEM67 TNC TNF TNFAIP3 TNFAIP6 TNFRSF10A TNFRSF11A TNFRSF11B TNFRSF1A TNFRSF1B TNFRSF6B TNFRSF8 TNFSF10 TNFSF13B TNFSF14 TNFSF15 TNFSF18 TNIP1 TNIP2 TNPO1 TNXB TOP3B TP53 TPT1 TRAF6 TREM1 TREM2 TREML4 TRIB1 TRIB2 TRIM21 TRIM22 TRIM29 TRIM32 TRIM65 TRIP10 TRPA1 TRPM2 TRPV4 TSC2 TSLP TTC7A TTC8 TTPA TUB TWIST1 TXNIP TYMP TYR TYRO3 UBASH3B UBC UBE2K UCP2 UNC13B UNC13D USH2A VAV1 VAV3 VCAM1 VCAN VCL VEGFC VIM VIPR1 VLDLR VPS11 VPS13B VPS33B VSIG4 VTN VWF WAS WASF2 WDR26 WIPF1 WNT4 WRAP53 WT1 XCL1 XDH XPO1 YWHAZ ZAP70 ZBP1 ZC3H12A ZC3H12B ZC3H12C ZC3H12D ZEB1 ZEB2 ZFP36 ZFP36L1 ZFP36L2 ZFPL1 ZNF175 ZNF224 ZNF225 ZNF687

Column: DataSheet1.xlsx-Table_S5-Table_S5_Differential_gene_expression_analysis
Genes (343): AARS2 ABCA7 ABCC5 ABCD1 ABCF1 ACACA ACADS ACBD6 ACLY ACSL4 ADA ADH1B ADRA2C ADSS2 AFF3 AGER AGO2 AKIP1 ALDH18A1 ALDH2 ALDOA ALPK3 ANGPT2 ANO10 APLN ASPH ASXL1 ATP13A2 ATP1B3 ATP6V0A1 AXIN1 BAIAP2L1 BCAT2 BCL9 BCR BIRC5 BOLA1 BRCA1 CAD CALR CANT1 CASP3 CBX3 CCNA2 CCNB1 CCNE1 CDC42SE1 CDC45 CDC6 CDCA7 CDK2 CDK4 CDKN2A CDKN2B CDKN3 CDT1 CEBPA CENPF CETP CHAF1A CHCHD3 CHEK1 CHEK2 CHKA CIB2 CIZ1 CKAP5 CLN6 CNPY4 COA6 COG1 COLGALT1 CPQ CRTAP CS CTSA CUL4B CWC27 CYB561 CYP1A2 CYP2B6 CYP2C19 CYP2C9 CYP3A4 DALRD3 DARS2 DHODH DKK1 DLGAP5 DMPK DNAJC5 DNMT3B DOLK DROSHA DVL2 DVL3 ECT2 EFTUD2 EGLN3 EIF2B1 EIF4A3 EIPR1 ELP1 ENO1 EPRS1 ESM1 EXOSC9 FADS1 FAM111A FAM111B FAM20B FANCD2 FANCE FANCF FANCI FARSB FASN FDPS FGFR3 FLAD1 FLNC FLOT1 FTH1 G6PD GAL3ST1 GAPDH GBA2 GGPS1 GLS GM2A GMNN GNPAT GORAB GPD1L GPX7 GTPBP3 GYS1 HAMP HARS2 HAVCR1 HAX1 HCFC1 HDAC1 HDAC5 HELLS HEXB HGFAC HKDC1 HMGA1 HNRNPA1 HOGA1 HOMER1 HOXA13 HSD11B2 HSP90AA1 HSP90AB1 HSPA4 HSPA5 HYLS1 IBSP IDUA IFT52 IGF2BP2 IL17RB IL1RN INTS3 INTS8 IQCE IRGQ KCND3 KCNE3 KCNJ11 KCTD17 KIF12 KIF14 KIF21B KIF22 KIF23 LBR LCAT LEF1 LMNA LPA LRP12 LTB4R MAD2L1 MAPK3 MAPKAPK2 MAPT MCM3 MCM5 MCM7 MCU MCUR1 MEF2D MESP2 MFF MGME1 MKI67 MKKS MMP1 MMS19 MPP7 MPV17 MPZL1 MSH2 MSH6 MSTO1 MT2A MTCH1 MYCN MYO1A NAE1 NAXE NDRG1 NEB NEU1 NF2 NHLRC1 NISCH NNMT NONO NPM1 NUCB2 NUP155 OCRL OFD1 OGG1 ORC1 ORC6 OXCT1 P2RX4 P3H1 P3H4 P4HA2 PAK4 PARP1 PCGF2 PCSK9 PDSS1 PEX2 PLA2G6 PLEC PLEKHM2 POLD1 POLG2 PON2 PORCN POU5F1 PPARD PPARG PPIL1 PPM1F PRKCA PRKDC PTGDR2 PTK2 PTK7 PYCR1 PYCR2 PYGB RAD51 RAP2A RARA RARS1 RBL1 RECQL4 RFX5 RGS12 RHEB RIT1 RPS6KA4 RPS6KC1 RPTOR RRAGC RRM1 SAA1 SAA2 SEC13 SELENON SEPTIN9 SERPINH1 SF3B4 SGO1 SGSH SHBG SHC1 SIPA1L2 SLC25A19 SLC25A47 SLC26A2 SLC2A1 SLC35F6 SLC39A13 SLC46A1 SLC6A9 SMOX SNX22 SOX9 SPTAN1 SQSTM1 SRC SREBF2 STRN4 SUCO SYNGR1 TCIRG1 TFRC TIMM17A TMCO1 TMEM216 TMEM38B TMEM65 TMPO TNFRSF25 TNFSF4 TOMM20 TONSL TOP2A TOR3A TPM3 TPPP2 TRIM32 TSLP TTC7A TWNK UNC45A UPF3B VARS1 VDR VEGFB VPS45 VPS72 VRK1 WASHC5 WHRN XPO5 XRCC1 XYLT2 YWHAZ ZNF219 ZNF354A ZNF687

Column: DataSheet1.xlsx-Table_S6-Table_S6_Correlation_analysis_with_immune_cell_infiltration
Genes (59): ABCC5 ACADS ADA ATP1B3 BIRC5 CAD CANT1 CBX3 CCNB1 CCNE1 CDC45 CDC6 CDKN3 CDT1 CIB2 CNPY4 COLGALT1 CYP2C9 DLGAP5 EFTUD2 ENO1 FANCD2 FARSB G6PD GAPDH GLS GM2A GMNN HMGA1 HSP90AB1 IFT52 KCNJ11 KIF22 KIF23 MAPK3 MCM7 MCU MFF MPV17 MPZL1 MTCH1 ORC6 P2RX4 P3H1 POLG2 RAD51 RECQL4 RIT1 SEC13 SERPINH1 SGO1 SLC25A19 SLC2A1 TFRC TMEM65 TONSL TSLP UPF3B YWHAZ

Column: DataSheet1.xlsx-Table_S7-Table_S7_Univariate_COX_analyses
Genes (54): ABCC5 ACADS ADA ATP1B3 BIRC5 CAD CANT1 CBX3 CCNB1 CCNE1 CDC45 CDC6 CDKN3 CDT1 CIB2 CNPY4 CYP2C9 DLGAP5 EFTUD2 ENO1 FANCD2 FARSB G6PD GAPDH GLS GM2A HMGA1 HSP90AB1 IFT52 KCNJ11 KIF22 KIF23 MAPK3 MCM7 MCU MFF MPV17 MPZL1 MTCH1 ORC6 P2RX4 POLG2 RAD51 RECQL4 RIT1 SEC13 SERPINH1 SLC25A19 SLC2A1 TFRC TMEM65 TONSL UPF3B YWHAZ

Column: DataSheet1.xlsx-Table_S8-Table_S8_qRT-PCR
Genes (8): CYP2C9 DLGAP5 ENO1 FARSB G6PD GAPDH SLC2A1 UPF3B
